Gene lists read by software from the paper's tables and supplementary files (Rummagene). Names were converted to human gene symbols, whatever the organism studied; row order is not kept.

Genes (33): BCL6, CCL2, CCR8, CD14, CD163, CD19, CD2, CD27, CD3D, CD3E, CD68, CD79A, CD80, CD8A, CD8B, FOXP3, GATA3, GZMB, IL10, IL13, IL6, IRF5, KIR2DL1, KIR2DL3, KIR3DL1, KIR3DL2, LAG3, MS4A4A, STAT1, STAT4, STAT5B, STAT6, VSIG4
Column: Table_2.xlsx-Table_2_Raw-Unnamed_2; Table_2.xlsx-Table_2-Unnamed_1
Caption: (R = −0.232, p = 6.04e-03) and BDCA-4 (R = 0.256, p = 2.31e-03; **Supplementary Table 2**)  Click here for additional data file

Paper: PMC8548644
